Paper: PMC7287054
Gene lists read by software from the paper's tables and supplementary files (Rummagene). Names were converted to human gene symbols, whatever the organism studied; row order is not kept.

Column: 41467_2020_16747_MOESM7_ESM.xlsx-Cloning_qPCR_etc-Target_gene
Caption: Total cellular RNA was extracted using TRIzol (ThermoFisher) reagent according to the manufacturer’s instructions. 2.**5**  Supplementary Data 5
Genes (6): XBP1, MTHFD2, SHMT2, ATF4, SLFN5, GAPDH

Column: 41467_2020_16747_MOESM3_ESM.xlsx-Tabelle1-The_UPR_regulon
Caption: synthesis after treatment, suggesting a function in the ER stress response pathway (Supplementary Data **1**)  Supplementary Data 1
Genes (263): VCP, ATF4, GMPPB, EDEM1, TNFSF9, FAM161B, ALDH1L2, CEP120, OSBP, AKNA, PJA1, KLF5, UBC, CHAC1, ULK4, GPT2, DDIT3, PNPLA8, PSAT1, ARFGEF3, PGM3, CCDC174, SYVN1, ERO1B, JUNB, MANF, DDX49, BET1, CARS1, ISOC2, CCDC9, PHGDH, SERP1, MED8, MBD1, HGS, HOXB9, CISD2, KIAA0040, BTG1, HSPA5, SLC35B1, GFPT1, RPS27, H3C10, EIF2AK3, EIF4EBP1, BHLHA15, PYCR1, SELENOK, LCA5, CAMTA2, NFIL3, H2BC26, PSPH, SEC13, EGR3, BEX2, LIN54, TIMM44, STOX2, ARFGAP3, CTH, TIMM17A, ZNF446, NIBAN1, SLC6A9, PTGS2, PTPRH, MSTO1, PXK, PLK3, DHDDS, CRELD2, LARP6, AARS1, BET1L, UGDH, ZFAND2A, ZNF70, SRA1, TULP3, SHCBP1, UBE2J1, STARD4, E2F7, EOLA2, SEPHS2, DERL3, RCAN1, ARFIP2, GORASP2, PELO, GOT1, GLRX2, SGTB, PDE4D, BAG3, NAMPT, RNF181, LRRC59, DRC9, LYSMD3, PSMG1, ISL2, SEC11C, EAF1, BLTP3A, DDX59, MID1IP1, DYNLL1, ADM2, DNAJB9, SELENOS, EIF1B, GRM8, MPV17L2, NCKAP5L, FRMD3, GMPPA, SEL1L, SPRYD3, MYG1, GOLPH3L, DNAJB11, IFRD1, TRIB3, FKBP11, UFM1, NFKBIZ, IL20RB, TRIM16, IRF7, PLPP5, GLRX, SEC24D, PLEKHF1, CEBPB, ZNF213, XBP1, STX5, RTL9, NFKB2, CEBPG, PCK2, SDF2L1, GDF15, RAD9A, PDIA4, GNL3, KLHDC7B, ATG13, VEGFA, PDE4DIP, HID1, TUBE1, MCEE, EXOSC1, RAB39B, NMNAT2, SEC23B, SLFN5, RNF41, HSPA9, LARP1B, EGR2, BLOC1S3, SH3BGR, BOLA1, MON1B, FNDC3B, LONP1, SEC61G, SYBU, H1-0, FICD, TRIM25, DNAJC3, SHMT2, MBNL2, POLR3C, DORIP1, CPEB4, WFS1, AP4B1, SEC61B, RAB36, DDIT4, PARP2, FAM110B, TXNDC11, DNAJB5, NFKBIA, ASNS, INHBE, TMCC3, SLC31A1, CCNYL1, CDC6, GCC1, TMEM214, GORAB, MTMR4, SNRPA, PIGA, ATF3, DYRK3, NUCB2, HIF1A, TUFT1, C1GALT1, TFG, GADD45A, PNP, HERPUD1, ATG101, GHITM, PPP1R15A, KIF2C, SLC10A7, DEDD2, CMKLR2, PMAIP1, SESN2, MIS12, HYOU1, GTPBP2, CDKN1B, CBLB, WIPI1, DERL2, ABCF3, EPRS1, SRP68, MXD1, AAK1, LZTFL1, PFDN2, ZNF622, AVPI1, ALG2, RWDD2A, H3C11, NRBF2, IGFBP3, WFDC2, SEC31A, SIAH2, DEPDC7, AP3D1, SH3RF1, PRRC1, TGIF1, KCTD5, NANS, KLF4, WARS1, KDM4A, ARHGEF2, PREB, MTHFD2, CDR2, CDK2AP2
